Gene lists read by software from the paper's tables and supplementary files (Rummagene). Names were converted to human gene symbols, whatever the organism studied; row order is not kept.

Genes (19): ARID5A BAX BIK CCL22 GAPDH LITAF MARCKS MR1 NFKBIA NOTCH1 PDE4B PML RANGAP1 RBM4 RNF24 SOX2 SOX4 TGIF2 TRIO
Column: 12885_2020_Article_7081.nxml--Gene
Caption: ON, Canada was used for both mRNA and miRNA isolation. Reverse-transcription of total RNA (**1**)  Oligonucleotides used for qRT-PCRβ-actinARID5ABAXBIKCCL22GAPDHLITAFMARCKSMR1NFKBIANOTCH1PDE4BPMLRANGAP1RBM4RNF24SOX2SOX4TGIF2TRIO

Paper: PMC7318489
